Paper: PMC11087972
Source: Rummagene, which extracts columns of genes from supplementary tables. Genes are given as human symbols even where the study used another organism, and not in the table's order.

Column: mmc2.xlsx-Sheet1-Unnamed_1; mmc2.xlsx-Sheet2-Unnamed_1
Genes (391): ABCA1, ABCA2, ABCA7, ACE, ACP2, ACP3, ACVR1, ACVR2B, ADAM10, ADAM15, ADAM17, ADAM22, ADAM28, ADAM9, ADCY9, ADGRA2, ADGRA3, ADGRE5, ADGRL2, ADGRL3, ALCAM, ANO6, ANPEP, APLP2, APMAP, ARSD, ATG9A, ATP1B1, ATP1B3, ATP6AP1, ATRN, AXL, AZU1, B4GALT3, BSG, BST1, BST2, BTN2A1, BTN3A3, C1orf159, CADM1, CADM4, CALU, CCPG1, CD109, CD14, CD151, CD1D, CD244, CD276, CD300LF, CD302, CD33, CD36, CD37, CD38, CD4, CD40, CD44, CD46, CD47, CD53, CD55, CD58, CD63, CD68, CD70, CD82, CD83, CD93, CDC50A, CDH2, CEACAM1, CEMIP2, CERS6, CES1, CHST11, CLCN3, CLCN5, CLDND1, CLEC12A, CLN5, CLPTM1L, CNNM2, CNNM4, CNTN4, COLGALT1, COPG2, CPD, CPM, CPVL, CR1, CREG1, CRELD1, CRELD2, CRTAP, CSF1, CSF2RA, CSPG5, CYBB, CYSLTR1, DAG1, DCBLD1, DLL1, DPP7, DSC2, DSG2, ECE1, ECM1, EDEM1, EDEM3, EFCAB14, EFNB1, EMB, EMC1, EMILIN2, ENG, ENO1, ENPP4, ENTPD1, ERLIN1, ERMAP, ERO1B, EVI2B, F2R, F3, FAM171A2, FAM171B, FAM174A, FAM174B, FAM234A, FAS, FASN, FAT1, FCAR, FCGR1A, FGFR1, FLII, FLT3, FOLR1, FUT4, GAA, GAPDH, GBA1, GGH, GGT1, GLB1, GLG1, GLT8D1, GNS, GOLIM4, GOLM1, GOLM2, GPC1, GPC3, GPNMB, GPR107, GRN, GUF1, GXYLT1, GYPA, H6PD, HEG1, HLA-DRA, HLA-DRB1, HLA-E, HS2ST1, HSP90B1, HYOU1, ICAM1, ICAM2, ICAM3, ICOSLG, IFNGR1, IGF1R, IGF2R, IGSF1, IL10RB, IL13RA1, IL17RA, IL1RAP, IL31RA, IL3RA, IL4R, IL6R, IL6ST, INSR, ITGA4, ITGA5, ITGA6, ITGA7, ITGA9, ITGAL, ITGAM, ITGAV, ITGAX, ITGB1, ITGB2, ITGB5, ITGB7, ITPR1, JAG1, JAG2, JKAMP, KCNE3, L1CAM, LAIR1, LAMC1, LAMP1, LAMP2, LAMP5, LGALS3BP, LILRA2, LIPA, LMAN2, LMBRD1, LNPEP, LOC102724197, LRP1, LRP10, LRP8, LRPPRC, LRRC3B, LRRC4B, LRRC8A, LTBR, LY75, LY9, M6PR, MAN2B1, MCEMP1, MEGF8, MEGF9, MELTF, MERTK, MILR1, MPZL1, MRC2, NCAM2, NCLN, NCR3LG1, NCSTN, NECTIN1, NLGN4Y, NOMO2, NOTCH1, NOTCH2, NPTN, NRP1, NRROS, NT5E, NUP155, NUP210, OGFOD3, OS9, OSMR, OSTM1, P2RX4, P2RY11, P3H1, P4HA1, PACC1, PANX1, PCYOX1, PDIA3, PECAM1, PFN1, PGAP6, PIEZO1, PIGS, PIGT, PKM, PLAUR, PLD3, PLD4, PLOD1, PLOD3, PLXDC2, PLXNB2, PLXNC1, PLXND1, PODXL2, POGLUT1, PPIB, PPT1, PRNP, PRTN3, PSAP, PTGFRN, PTK7, PTPRB, PTPRC, PTPRF, PTPRG, PTPRH, PTPRJ, PTPRK, PTPRS, PTTG1IP, PVR, RAET1G, RAET1L, RCN1, RECK, RET, RHBDF2, RNF149, ROBO1, RYK, SAR1A, SAR1B, SCARB1, SDK1, SEL1L, SEL1L3, SEMA4A, SEMA4B, SEMA4C, SEMA4D, SEMA7A, SERPINH1, SET, SEZ6L2, SIGLEC1, SIGLEC14, SIGLEC5, SIGLEC7, SIL1, SIRPA, SIRPB1, SLC12A6, SLC12A9, SLC15A4, SLC1A4, SLC1A5, SLC22A16, SLC29A2, SLC2A1, SLC2A13, SLC2A9, SLC39A10, SLC39A14, SLC39A6, SLC3A2, SLC43A3, SLC44A1, SLC4A7, SLC6A8, SLC7A1, SLCO4C1, SLITRK4, SORL1, SORT1, SPPL2A, SPPL2B, SSR2, ST14, ST3GAL1, STIM1, STT3A, STT3B, SUN2, SUSD1, SYPL1, TFRC, TGFB1, TGOLN2, THBD, THSD7A, TIMP1, TLR2, TM2D3, TM9SF3, TMED4, TMED9, TMEM248, TMEM67, TMEM87B, TMEM9, TMEM9B, TNFRSF10D, TNFRSF1A, TNFRSF9, TOR1AIP1, TPBG, TREM1, TRHDE, TSPAN3, UGT8, VSIG10, VSIR

Column: mmc2.xlsx-Sheet3-Unnamed_1
Genes (397): ABCA1, ABCA2, ABCA7, ACE, ACP2, ACP3, ACVR1, ACVR2B, ADAM10, ADAM15, ADAM17, ADAM22, ADAM28, ADAM9, ADCY9, ADGRA2, ADGRA3, ADGRE5, ADGRL2, ADGRL3, ALCAM, ANO6, ANPEP, APLP2, APMAP, ARSD, ATG9A, ATP1B1, ATP1B3, ATP6AP1, ATRN, AXL, AZU1, B4GALT3, BSG, BST1, BST2, BTN2A1, BTN3A3, C1orf159, CADM1, CADM4, CALU, CCPG1, CD109, CD14, CD151, CD1D, CD244, CD276, CD300LF, CD302, CD33, CD36, CD37, CD38, CD4, CD40, CD44, CD46, CD47, CD53, CD55, CD58, CD63, CD68, CD70, CD82, CD83, CD93, CDC50A, CDH2, CEACAM1, CEMIP2, CERS6, CES1, CHST11, CLCN3, CLCN5, CLDND1, CLEC12A, CLN5, CLPTM1L, CNNM2, CNNM4, CNTN4, COLGALT1, COPG2, CPD, CPM, CPVL, CR1, CREG1, CRELD1, CRELD2, CRTAP, CSF1, CSF2RA, CSPG5, CYBB, CYSLTR1, DAG1, DCBLD1, DLL1, DPP7, DSC2, DSG2, ECE1, ECM1, EDEM1, EDEM3, EFCAB14, EFNA4, EFNB1, EMB, EMC1, EMILIN2, ENG, ENO1, ENPP4, ENTPD1, ERLIN1, ERMAP, ERO1B, EVI2B, F2R, F3, FAM171A2, FAM171B, FAM174A, FAM174B, FAM234A, FAS, FASN, FAT1, FCAR, FCGR1A, FGFR1, FLII, FLT3, FOLR1, FUT4, GAA, GAPDH, GBA1, GGH, GGT1, GLB1, GLG1, GLT8D1, GNS, GOLIM4, GOLM1, GOLM2, GPC1, GPC3, GPNMB, GPR107, GRN, GXYLT1, H6PD, HEG1, HGSNAT, HLA-DRA, HLA-DRB1, HLA-E, HS2ST1, HSP90B1, HYOU1, ICAM1, ICAM2, ICAM3, ICOSLG, IFNAR1, IFNAR2, IFNGR1, IGF1R, IGF2R, IGSF1, IL10RB, IL13RA1, IL17RA, IL1RAP, IL31RA, IL3RA, IL4R, IL6R, IL6ST, INSR, ITGA4, ITGA5, ITGA6, ITGA7, ITGA9, ITGAL, ITGAM, ITGAV, ITGAX, ITGB1, ITGB2, ITGB5, ITGB7, ITPR1, JAG1, JAG2, JKAMP, KCNE3, L1CAM, LAIR1, LAMC1, LAMP1, LAMP2, LAMP5, LGALS3BP, LILRA2, LIPA, LMAN2, LMBRD1, LNPEP, LOC102724197, LRP1, LRP10, LRP8, LRPPRC, LRRC3B, LRRC4B, LRRC8A, LTBR, LY75, LY9, M6PR, MAN2B1, MCEMP1, MEGF8, MEGF9, MELTF, MERTK, MILR1, MPZL1, MRC2, NAGLU, NAGPA, NCAM2, NCLN, NCR3LG1, NCSTN, NECTIN1, NLGN4Y, NOMO2, NOTCH1, NOTCH2, NPTN, NRP1, NRROS, NT5E, NUP155, NUP210, OGFOD3, OS9, OSMR, OSTM1, P2RX4, P2RY11, P3H1, P4HA1, PACC1, PANX1, PCYOX1, PDIA3, PECAM1, PFN1, PGAP6, PIEZO1, PIGS, PIGT, PKM, PLAUR, PLD3, PLD4, PLOD1, PLOD3, PLXDC2, PLXNA1, PLXNB2, PLXNC1, PLXND1, PODXL2, POGLUT1, PPIB, PPT1, PRNP, PRTN3, PSAP, PTGFRN, PTK7, PTPRB, PTPRC, PTPRF, PTPRG, PTPRH, PTPRJ, PTPRK, PTPRS, PTTG1IP, PVR, RAET1G, RAET1L, RCN1, RECK, RET, RHBDF2, RNASET2, RNF149, ROBO1, RYK, SAR1A, SAR1B, SCARB1, SDK1, SEL1L, SEL1L3, SEMA4A, SEMA4B, SEMA4C, SEMA4D, SEMA7A, SERPINH1, SET, SEZ6L2, SIGLEC1, SIGLEC14, SIGLEC5, SIGLEC7, SIL1, SIRPA, SIRPB1, SLC12A6, SLC12A9, SLC15A4, SLC1A4, SLC1A5, SLC22A16, SLC29A2, SLC2A1, SLC2A13, SLC2A9, SLC39A10, SLC39A14, SLC39A6, SLC3A2, SLC43A3, SLC44A1, SLC4A7, SLC6A8, SLC7A1, SLCO4C1, SLITRK4, SORL1, SORT1, SPPL2A, SPPL2B, SSR2, ST14, ST3GAL1, STIM1, STT3A, STT3B, SUN2, SUSD1, SYPL1, TFRC, TGFB1, TGOLN2, THBD, THSD7A, TIMP1, TLR2, TM2D3, TM9SF3, TMED4, TMED9, TMEM248, TMEM67, TMEM87B, TMEM9, TMEM9B, TNFRSF10D, TNFRSF1A, TNFRSF9, TOR1AIP1, TPBG, TREM1, TRHDE, TSPAN3, UGT8, VSIG10, VSIR

Column: mmc3.xlsx-Experiment_1-Unnamed_1
Genes (493): ABCA1, ABCA2, ABCA7, ABCC1, ACAA2, ACE, ACP2, ACP3, ACTL6A, ACVR1, ACVR2A, ACVR2B, ADAM10, ADAM15, ADAM17, ADAM22, ADAM28, ADAM9, ADAR, ADCY9, ADGRA2, ADGRA3, ADGRE5, ADGRL1, ADGRL2, ADGRL3, ALCAM, ANO6, ANPEP, ANTXR1, APLP2, APMAP, ARSD, ATG9A, ATP1B1, ATP1B3, ATP6AP1, ATRN, AXL, AZU1, B4GALT3, BSG, BST1, BST2, BTN2A1, BTN3A3, C1orf159, C3, CA2, CADM1, CADM4, CALR, CALU, CCPG1, CD109, CD14, CD151, CD1D, CD244, CD276, CD300LF, CD302, CD33, CD36, CD37, CD38, CD4, CD40, CD44, CD46, CD47, CD53, CD55, CD58, CD63, CD68, CD70, CD74, CD82, CD83, CD93, CDC40, CDC50A, CDH2, CEACAM1, CEMIP2, CERS2, CERS6, CES1, CHST11, CLCN3, CLCN5, CLDND1, CLEC12A, CLN5, CLPTM1L, CNNM2, CNNM4, CNPY3, CNTN4, COLGALT1, COPG2, CPD, CPM, CPVL, CR1, CREG1, CRELD1, CRELD2, CRTAP, CSF1, CSF2RA, CSPG5, CTSL, CTSZ, CYBB, CYSLTR1, DAG1, DCBLD1, DDB1, DISP1, DLL1, DNAH6, DPP7, DSC2, DSG2, ECE1, ECM1, EDEM1, EDEM3, EFCAB14, EFNA4, EFNB1, EMB, EMC1, EMILIN2, EMP3, ENG, ENO1, ENPP4, ENTPD1, ERLIN1, ERMAP, ERO1A, ERO1B, EVI2B, F2R, F3, FAM171A2, FAM171B, FAM174A, FAM174B, FAM234A, FAS, FASN, FAT1, FCAR, FCER2, FCGR1A, FGFR1, FLII, FLT3, FOLR1, FUT4, GAA, GAPDH, GBA1, GGH, GGT1, GLB1, GLG1, GLMP, GLT8D1, GNS, GOLIM4, GOLM1, GOLM2, GPC1, GPC3, GPD1L, GPNMB, GPR107, GRN, GTF2F1, GUSB, GXYLT1, H2BC18, H6PD, HEG1, HGSNAT, HLA-DRA, HLA-DRB1, HLA-E, HNRNPH1, HPCAL1, HS2ST1, HSD17B7, HSP90B1, HSPA8, HYOU1, ICAM1, ICAM2, ICAM3, ICOSLG, IDH2, IFNAR1, IFNAR2, IFNGR1, IGF1R, IGF2R, IGSF1, IKBIP, IL10RB, IL13RA1, IL17RA, IL1RAP, IL31RA, IL3RA, IL4R, IL6R, IL6ST, INSR, ITGA4, ITGA5, ITGA6, ITGA7, ITGA9, ITGAL, ITGAM, ITGAV, ITGAX, ITGB1, ITGB2, ITGB5, ITGB7, ITPR1, JAG1, JAG2, JKAMP, KCNE3, KIT, KITLG, L1CAM, LAIR1, LAMC1, LAMP1, LAMP2, LAMP5, LANCL1, LDLR, LGALS3BP, LILRA2, LILRA6, LIPA, LMAN2, LMBRD1, LNPEP, LOC102724197, LRP1, LRP10, LRP8, LRPAP1, LRPPRC, LRRC3B, LRRC4B, LRRC8A, LTBR, LY75, LY9, M6PR, MAN2B1, MCEMP1, MCOLN2, MDH2, MEGF8, MEGF9, MELTF, MERTK, MIA3, MICAL1, MILR1, MINPP1, MPZL1, MR1, MRC2, MYORG, NAGLU, NAGPA, NARS2, NCAM1, NCAM2, NCLN, NCR3LG1, NCSTN, NECTIN1, NEO1, NLGN4Y, NOMO2, NOTCH1, NOTCH2, NPTN, NRP1, NRROS, NT5E, NUDT19, NUP155, NUP210, NUP93, OGFOD3, OS9, OSMR, OSTF1, OSTM1, P2RX4, P2RY11, P3H1, P4HA1, P4HA2, P4HB, PACC1, PANX1, PCDHGC3, PCYOX1, PDIA3, PECAM1, PFN1, PGAM5, PGAP6, PHGDH, PIEZO1, PIGS, PIGT, PKD2, PKM, PLAUR, PLD3, PLD4, PLOD1, PLOD3, PLXDC2, PLXNA1, PLXNB2, PLXNC1, PLXND1, PODXL2, POGLUT1, POMGNT2, PPIA, PPIB, PPT1, PRDX3, PRNP, PRTN3, PSAP, PTGFRN, PTK7, PTPRB, PTPRC, PTPRF, PTPRG, PTPRH, PTPRJ, PTPRK, PTPRS, PTTG1IP, PVR, PYCARD, QSOX2, RACK1, RAET1G, RAET1L, RANGAP1, RCN1, RDX, RECK, RET, RHBDF2, RNASEH2B, RNASET2, RNF149, ROBO1, RPA1, RPL3, RPS2, RYK, S1PR2, SAR1A, SAR1B, SCARB1, SDK1, SEL1L, SEL1L3, SEMA4A, SEMA4B, SEMA4C, SEMA4D, SEMA7A, SERPINH1, SET, SEZ6L2, SIGLEC1, SIGLEC14, SIGLEC5, SIGLEC7, SIL1, SIRPA, SIRPB1, SIRPB2, SLC12A6, SLC12A9, SLC15A4, SLC17A5, SLC1A4, SLC1A5, SLC22A16, SLC22A4, SLC22A5, SLC29A2, SLC2A1, SLC2A13, SLC2A3, SLC2A9, SLC39A10, SLC39A14, SLC39A6, SLC3A2, SLC43A3, SLC44A1, SLC45A4, SLC4A7, SLC6A8, SLC7A1, SLCO4C1, SLITRK4, SOD2, SORL1, SORT1, SPPL2A, SPPL2B, SSR2, ST14, ST3GAL1, ST6GALNAC4, STIM1, STT3A, STT3B, SUCLA2, SUN2, SUSD1, SYPL1, TFRC, TGFB1, TGFBR2, TGOLN2, THBD, THSD7A, TIMP1, TLR1, TLR2, TLR4, TM2D1, TM2D3, TM9SF3, TMED4, TMED9, TMEM248, TMEM67, TMEM87A, TMEM87B, TMEM9, TMEM9B, TNFRSF10A, TNFRSF10D, TNFRSF1A, TNFRSF9, TNPO2, TOR1AIP1, TPBG, TREM1, TRHDE, TSPAN15, TSPAN3, TTYH3, TYRO3, UBA7, UBR2, UBR4, UGP2, UGT8, VASN, VCP, VSIG10, VSIR

Column: mmc3.xlsx-Experiment_2-Unnamed_1
Genes (486): ABCA1, ABCA2, ABCA7, ABCC5, ACE, ACP2, ACP3, ACVR1, ACVR2B, ADAM10, ADAM15, ADAM17, ADAM22, ADAM28, ADAM9, ADCY9, ADGRA2, ADGRA3, ADGRE1, ADGRE5, ADGRL2, ADGRL3, AGRN, ALCAM, ANO6, ANPEP, APLP2, APMAP, ARSD, ATG9A, ATP1B1, ATP1B3, ATP6AP1, ATP6V0A1, ATRN, AXL, AZU1, B4GALT3, BMPR2, BROX, BSG, BST1, BST2, BTD, BTN2A1, BTN3A3, C11orf24, C1orf159, C3orf80, CADM1, CADM4, CALU, CCPG1, CD109, CD14, CD151, CD164, CD1D, CD244, CD274, CD276, CD300LF, CD302, CD33, CD36, CD37, CD38, CD4, CD40, CD44, CD46, CD47, CD53, CD55, CD58, CD63, CD68, CD70, CD82, CD83, CD93, CDC50A, CDH2, CEACAM1, CELF2, CELSR1, CELSR2, CEMIP2, CERS6, CES1, CHST11, CHSY1, CLCN3, CLCN5, CLDND1, CLEC12A, CLIC1, CLN5, CLPTM1L, CLTC, CNNM2, CNNM4, CNTN4, COLGALT1, COPE, COPG2, CPD, CPM, CPT1A, CPVL, CR1, CREG1, CRELD1, CRELD2, CRLF2, CRTAP, CS, CSF1, CSF2RA, CSF3R, CSPG5, CYBB, CYSLTR1, DAG1, DAXX, DCBLD1, DIAPH1, DLL1, DNAJC10, DPP7, DSC2, DSG2, DYRK1A, ECE1, ECM1, EDEM1, EDEM3, EEF1A1, EFCAB14, EFNA4, EFNB1, EMB, EMC1, EMILIN2, ENG, ENO1, ENPP4, ENTPD1, ERAP1, ERLIN1, ERMAP, ERO1B, EVI2B, F2R, F3, FAM171A2, FAM171B, FAM174A, FAM174B, FAM234A, FAS, FASN, FASTKD5, FAT1, FBN2, FCAR, FCGR1A, FCGRT, FDPS, FGFR1, FGFRL1, FLII, FLNB, FLT3, FOLR1, FUCA2, FUT4, G6PD, GAA, GANAB, GAPDH, GBA1, GBE1, GDF15, GGH, GGT1, GLA, GLB1, GLG1, GLT8D1, GNS, GOLIM4, GOLM1, GOLM2, GPC1, GPC3, GPNMB, GPR107, GRN, GXYLT1, H3C1, H6PD, HEG1, HEXB, HGSNAT, HLA-DRA, HLA-DRB1, HLA-E, HNRNPC, HNRNPF, HNRNPM, HPSE, HS2ST1, HSD17B4, HSP90B1, HYAL3, HYOU1, ICAM1, ICAM2, ICAM3, ICOSLG, IFNAR1, IFNAR2, IFNGR1, IGF1R, IGF2R, IGSF1, IGSF3, IGSF8, IL10RB, IL13RA1, IL17RA, IL1RAP, IL31RA, IL3RA, IL4I1, IL4R, IL6R, IL6ST, ILF2, INSR, IPO5, ITGA3, ITGA4, ITGA5, ITGA6, ITGA7, ITGA9, ITGAL, ITGAM, ITGAV, ITGAX, ITGB1, ITGB2, ITGB5, ITGB7, ITPR1, JAG1, JAG2, JKAMP, KCNE3, KCTD18, L1CAM, LAIR1, LAMC1, LAMP1, LAMP2, LAMP5, LDLR, LGALS3BP, LILRA2, LIPA, LMAN2, LMBRD1, LNPEP, LOC102724197, LOXL3, LRG1, LRP1, LRP10, LRP8, LRPPRC, LRRC3B, LRRC4B, LRRC8A, LTBR, LY75, LY9, M6PR, MAN2B1, MAN2B2, MCEMP1, MCTP2, MEGF8, MEGF9, MELTF, MERTK, MILR1, MPZL1, MRC2, NAGLU, NAGPA, NCAM2, NCLN, NCR3LG1, NCSTN, NECTIN1, NLGN4Y, NOMO2, NOTCH1, NOTCH2, NPTN, NRCAM, NRP1, NRROS, NT5E, NUDCD1, NUP155, NUP210, OGFOD3, OS9, OSMR, OSTM1, P2RX4, P2RY11, P3H1, P4HA1, PACC1, PANX1, PCBP2, PCYOX1, PDCD1LG2, PDIA3, PDIA6, PDS5B, PECAM1, PFN1, PGAP6, PHGDH, PIEZO1, PIGS, PIGT, PKM, PLAUR, PLD3, PLD4, PLOD1, PLOD3, PLXDC2, PLXNA1, PLXNB2, PLXNC1, PLXND1, PODXL2, POGLUT1, PPIB, PPT1, PRKDC, PRNP, PRTN3, PSAP, PSMA4, PTBP1, PTGFRN, PTK7, PTPRB, PTPRC, PTPRF, PTPRG, PTPRH, PTPRJ, PTPRK, PTPRS, PTTG1IP, PVR, PYGL, RAET1G, RAET1L, RCN1, RECK, RET, RHBDF2, RNASET2, RNF149, ROBO1, RPL7A, RPN1, RYK, S100A11, SAR1A, SAR1B, SCARB1, SDHC, SDK1, SEL1L, SEL1L3, SEMA4A, SEMA4B, SEMA4C, SEMA4D, SEMA7A, SERPINH1, SET, SEZ6L2, SIGLEC1, SIGLEC14, SIGLEC5, SIGLEC7, SIL1, SIRPA, SIRPB1, SLC12A6, SLC12A9, SLC15A4, SLC1A4, SLC1A5, SLC22A16, SLC29A2, SLC2A1, SLC2A13, SLC2A9, SLC39A10, SLC39A14, SLC39A6, SLC3A2, SLC43A3, SLC44A1, SLC44A2, SLC4A7, SLC6A8, SLC7A1, SLCO4C1, SLITRK4, SORL1, SORT1, SPPL2A, SPPL2B, SRM, SSR2, ST14, ST3GAL1, STAG2, STIM1, STT3A, STT3B, SUN2, SUSD1, SYPL1, TFRC, TGFB1, TGFBRAP1, TGOLN2, THBD, THSD7A, TIMP1, TLR2, TM2D3, TM9SF3, TMED4, TMED7, TMED9, TMEM245, TMEM248, TMEM39A, TMEM67, TMEM87B, TMEM9, TMEM9B, TNFRSF10D, TNFRSF1A, TNFRSF9, TOR1AIP1, TOR4A, TPBG, TPP1, TREM1, TRHDE, TSPAN3, TUBB3, TWSG1, TXNL1, UBA5, UCK2, UGT8, VSIG10, VSIR

Column: mmc4.xlsx-Experiment_1-Unnamed_1
Genes (427): ABCA1, ABCA2, ABCA7, ABCC1, ACE, ACP2, ACP3, ACVR1, ACVR2A, ACVR2B, ADAM10, ADAM15, ADAM17, ADAM22, ADAM28, ADAM9, ADCY9, ADGRA2, ADGRA3, ADGRE5, ADGRL1, ADGRL2, ADGRL3, ALCAM, ANO6, ANPEP, ANTXR1, APLP2, APMAP, ATG9A, ATP1B1, ATP1B3, ATP6AP1, ATRN, AXL, AZU1, B4GALT3, BSG, BST1, BST2, BTN2A1, BTN3A3, C1orf159, C3, CADM1, CADM4, CALU, CCPG1, CD109, CD14, CD1D, CD244, CD276, CD300LF, CD302, CD33, CD36, CD37, CD38, CD4, CD40, CD44, CD46, CD47, CD53, CD55, CD58, CD63, CD68, CD70, CD74, CD82, CD83, CD93, CDC50A, CDH2, CEACAM1, CEMIP2, CERS2, CERS6, CES1, CHST11, CLCN3, CLCN5, CLDND1, CLEC12A, CLN5, CLPTM1L, CNNM2, CNNM4, CNPY3, CNTN4, COLGALT1, CPD, CPM, CPVL, CR1, CREG1, CRELD1, CRELD2, CRTAP, CSF1, CSF2RA, CSPG5, CTSD, CTSL, CTSZ, CYBB, CYSLTR1, DAG1, DCBLD1, DISP1, DLL1, DPP7, DSC2, DSG2, ECE1, EDEM1, EDEM3, EFCAB14, EFNA4, EFNB1, EMB, EMC1, EMILIN2, ENG, ENPP4, ENTPD1, ERLIN1, ERMAP, ERO1A, ERO1B, EVI2B, F2R, F3, FAM171A2, FAM171B, FAM174A, FAM174B, FAM234A, FAS, FAT1, FCAR, FCER2, FCGR1A, FGFR1, FLII, FLT3, FOLR1, FUT4, GAA, GBA1, GGH, GGT1, GLG1, GLMP, GNS, GOLIM4, GOLM1, GPC1, GPC3, GPD1L, GPNMB, GPR107, GRN, GUSB, GXYLT1, H6PD, HEG1, HGSNAT, HLA-DRA, HLA-DRB1, HLA-E, HS2ST1, HSD17B7, HSP90B1, HYOU1, ICAM1, ICAM2, ICAM3, ICOSLG, IDH2, IFNAR1, IFNAR2, IFNGR1, IGF1R, IGF2R, IGSF1, IKBIP, IL10RB, IL13RA1, IL17RA, IL1RAP, IL31RA, IL3RA, IL4R, IL6R, IL6ST, INSR, ITGA4, ITGA5, ITGA6, ITGA7, ITGA9, ITGAL, ITGAM, ITGAV, ITGAX, ITGB1, ITGB2, ITGB5, ITGB7, ITPR1, JAG1, JAG2, JKAMP, KCNE3, KIT, KITLG, L1CAM, LAIR1, LAMC1, LAMP1, LAMP2, LAMP5, LDLR, LGALS3BP, LILRA2, LILRA6, LIPA, LMBRD1, LNPEP, LOC102724197, LRP1, LRP10, LRP8, LRPAP1, LRRC3B, LRRC4B, LRRC8A, LTBR, LY75, LY9, M6PR, MAN2B1, MCEMP1, MCOLN2, MEGF8, MEGF9, MELTF, MERTK, MILR1, MINPP1, MPZL1, MR1, MRC2, NAGLU, NAGPA, NCAM1, NCAM2, NCLN, NCR3LG1, NCSTN, NECTIN1, NEO1, NLGN4Y, NOMO2, NOTCH1, NOTCH2, NPTN, NRP1, NRROS, NT5E, NUDT19, NUP210, OGFOD3, OS9, OSMR, OSTM1, P2RX4, P2RY11, P3H1, P4HA1, P4HA2, PACC1, PANX1, PCDHGC3, PCYOX1, PDIA3, PECAM1, PGAP6, PIEZO1, PIGS, PKD2, PLAUR, PLD3, PLD4, PLOD1, PLOD3, PLXDC2, PLXNA1, PLXNB2, PLXNC1, PLXND1, PODXL2, POGLUT1, POMGNT2, PPIA, PPIB, PPT1, PRNP, PRTN3, PSAP, PTGFRN, PTK7, PTPRB, PTPRC, PTPRF, PTPRG, PTPRH, PTPRJ, PTPRK, PTPRS, PTTG1IP, PVR, PYCARD, QSOX2, RAET1G, RAET1L, RCN1, RECK, RET, RHBDF2, RNASET2, RNF149, ROBO1, RYK, S1PR2, SCARB1, SDK1, SEL1L, SEL1L3, SEMA4A, SEMA4B, SEMA4C, SEMA4D, SEMA7A, SERPINH1, SEZ6L2, SIGLEC1, SIGLEC14, SIGLEC5, SIGLEC7, SIL1, SIRPA, SIRPB1, SIRPB2, SLC12A9, SLC15A4, SLC17A5, SLC1A4, SLC1A5, SLC22A16, SLC22A5, SLC29A2, SLC2A1, SLC2A13, SLC2A3, SLC2A9, SLC39A10, SLC39A14, SLC39A6, SLC3A2, SLC43A3, SLC44A1, SLC45A4, SLC4A7, SLC6A8, SLC7A1, SLCO4C1, SLITRK4, SORL1, SPPL2A, SPPL2B, SSR2, ST14, ST3GAL1, ST6GALNAC4, STIM1, STT3A, STT3B, SUN2, SUSD1, SYPL1, TFRC, TGFB1, TGFBR2, TGOLN2, THBD, THSD7A, TIMP1, TLR1, TLR2, TM2D1, TM2D3, TM9SF3, TMED4, TMED9, TMEM248, TMEM67, TMEM87A, TMEM87B, TMEM9, TNFRSF10D, TNFRSF1A, TNFRSF9, TOR1AIP1, TPBG, TRHDE, TSPAN15, TSPAN3, TTYH3, TYRO3, UGT8, VASN, VSIG10, VSIR

Column: mmc4.xlsx-Experiment_2-Unnamed_1
Genes (417): ABCA1, ABCA2, ABCA7, ABCC5, ACE, ACP2, ACP3, ACVR1, ACVR2B, ADAM10, ADAM15, ADAM17, ADAM22, ADAM28, ADAM9, ADCY9, ADGRA2, ADGRA3, ADGRE1, ADGRE5, ADGRL2, ADGRL3, AGRN, ALCAM, ANO6, ANPEP, APLP2, APMAP, ATG9A, ATP1B1, ATP1B3, ATP6AP1, ATP6V0A1, ATRN, AXL, AZU1, B4GALT3, BMPR2, BSG, BST1, BST2, BTD, BTN2A1, BTN3A3, C11orf24, C1orf159, C3orf80, CADM1, CADM4, CCPG1, CD109, CD14, CD1D, CD244, CD274, CD276, CD300LF, CD302, CD33, CD36, CD37, CD38, CD4, CD40, CD44, CD46, CD47, CD53, CD55, CD58, CD63, CD68, CD70, CD82, CD83, CD93, CDC50A, CDH2, CEACAM1, CELSR1, CELSR2, CEMIP2, CERS6, CES1, CHST11, CLCN3, CLCN5, CLDND1, CLEC12A, CLN5, CLPTM1L, CNNM4, CNTN4, COLGALT1, CPD, CPM, CPVL, CR1, CREG1, CRELD1, CRELD2, CRLF2, CRTAP, CSF1, CSF2RA, CSF3R, CSPG5, CYBB, CYSLTR1, DAG1, DCBLD1, DLL1, DPP7, DSC2, DSG2, ECE1, EDEM1, EDEM3, EFCAB14, EFNA4, EFNB1, EMB, EMC1, EMILIN2, ENG, ENPP4, ENTPD1, ERAP1, ERLIN1, ERMAP, ERO1B, EVI2B, F2R, F3, FAM171A2, FAM171B, FAM174A, FAM174B, FAM234A, FAS, FAT1, FBN2, FCAR, FCGR1A, FCGRT, FGFR1, FGFRL1, FLII, FLT3, FOLR1, FUCA2, FUT4, GAA, GBA1, GDF15, GGH, GGT1, GLA, GLG1, GNS, GOLIM4, GOLM1, GOLM2, GPC1, GPC3, GPNMB, GPR107, GRN, GXYLT1, H3C1, H6PD, HEG1, HEXB, HGSNAT, HLA-DRB1, HLA-E, HPSE, HS2ST1, HSP90B1, HYAL3, HYOU1, ICAM1, ICAM2, ICAM3, ICOSLG, IFNAR1, IFNAR2, IFNGR1, IGF1R, IGF2R, IGSF1, IGSF3, IGSF8, IL10RB, IL13RA1, IL17RA, IL1RAP, IL31RA, IL3RA, IL4I1, IL4R, IL6R, IL6ST, INSR, ITGA3, ITGA4, ITGA5, ITGA6, ITGA7, ITGA9, ITGAL, ITGAM, ITGAV, ITGAX, ITGB1, ITGB2, ITGB5, ITGB7, ITPR1, JAG1, JAG2, JKAMP, KCNE3, L1CAM, LAIR1, LAMC1, LAMP1, LAMP2, LAMP5, LDLR, LGALS3BP, LILRA2, LIPA, LMAN2, LMBRD1, LNPEP, LOC102724197, LOXL3, LRG1, LRP1, LRP10, LRP8, LRRC3B, LRRC4B, LRRC8A, LTBR, LY75, LY9, M6PR, MAN2B1, MAN2B2, MCEMP1, MEGF8, MEGF9, MERTK, MILR1, MPZL1, MRC2, NAGLU, NAGPA, NCAM2, NCLN, NCR3LG1, NCSTN, NECTIN1, NLGN4Y, NOMO2, NOTCH1, NOTCH2, NPTN, NRCAM, NRP1, NRROS, NT5E, NUP210, OGFOD3, OS9, OSMR, OSTM1, P2RX4, P2RY11, P3H1, P4HA1, PACC1, PANX1, PCBP2, PCYOX1, PDCD1LG2, PDIA3, PECAM1, PGAP6, PIEZO1, PIGS, PLAUR, PLD3, PLD4, PLOD1, PLOD3, PLXDC2, PLXNA1, PLXNB2, PLXNC1, PLXND1, PODXL2, POGLUT1, PPIB, PPT1, PRNP, PRTN3, PSAP, PTGFRN, PTK7, PTPRB, PTPRC, PTPRF, PTPRG, PTPRH, PTPRJ, PTPRK, PTPRS, PTTG1IP, PVR, RAET1G, RAET1L, RCN1, RECK, RET, RHBDF2, RNASET2, RNF149, ROBO1, RYK, SCARB1, SDK1, SEL1L, SEL1L3, SEMA4A, SEMA4B, SEMA4C, SEMA4D, SEMA7A, SERPINH1, SEZ6L2, SIGLEC1, SIGLEC14, SIGLEC5, SIGLEC7, SIL1, SIRPA, SIRPB1, SLC12A6, SLC12A9, SLC15A4, SLC1A4, SLC1A5, SLC22A16, SLC29A2, SLC2A1, SLC2A13, SLC2A9, SLC39A10, SLC39A14, SLC39A6, SLC3A2, SLC43A3, SLC44A1, SLC44A2, SLC4A7, SLC6A8, SLC7A1, SLCO4C1, SLITRK4, SORL1, SORT1, SPPL2A, SPPL2B, SSR2, ST14, ST3GAL1, STIM1, STT3B, SUN2, SUSD1, SYPL1, TFRC, TGFB1, TGFBRAP1, TGOLN2, THBD, THSD7A, TIMP1, TLR2, TM2D3, TM9SF3, TMED4, TMED7, TMED9, TMEM245, TMEM248, TMEM67, TMEM87B, TMEM9, TNFRSF10D, TNFRSF1A, TNFRSF9, TOR1AIP1, TOR4A, TPBG, TPP1, TREM1, TRHDE, TSPAN3, TUBB3, TWSG1, UGT8, VSIG10, VSIR

Column: mmc5.xlsx-Sheet1-Unnamed_1
Genes (360): ABCA1, ABCA7, ACE, ACP2, ACP3, ACVR1, ACVR2B, ADAM10, ADAM15, ADAM17, ADAM22, ADAM28, ADAM9, ADCY9, ADGRA2, ADGRA3, ADGRE5, ADGRL2, ADGRL3, ALCAM, ANO6, ANPEP, APLP2, APMAP, ATG9A, ATP1B1, ATP1B3, ATP6AP1, ATRN, AXL, AZU1, BSG, BST1, BST2, BTN3A3, C1orf159, CADM1, CADM4, CCPG1, CD109, CD14, CD151, CD1D, CD244, CD276, CD300LF, CD302, CD33, CD36, CD38, CD4, CD40, CD44, CD46, CD47, CD53, CD55, CD58, CD63, CD68, CD70, CD82, CD83, CD93, CDC50A, CDH2, CEACAM1, CEMIP2, CERS6, CES1, CHST11, CLCN3, CLCN5, CLDND1, CLEC12A, CLN5, CLPTM1L, CNNM4, CNTN4, COLGALT1, CPD, CPM, CPVL, CREG1, CRELD1, CRELD2, CRTAP, CSF1, CSF2RA, CSPG5, CYBB, CYSLTR1, DCBLD1, DLL1, DPP7, DSC2, DSG2, ECE1, EDEM1, EDEM3, EFNA4, EFNB1, EMC1, EMILIN2, ENG, ENPP4, ENTPD1, ERLIN1, ERMAP, ERO1B, EVI2B, F2R, F3, FAM171A2, FAM171B, FAM174A, FAM174B, FAM234A, FAS, FAT1, FCAR, FCGR1A, FGFR1, FLII, FLT3, FOLR1, FUT4, GAA, GBA1, GGH, GGT1, GLG1, GNS, GOLIM4, GOLM1, GPC1, GPC3, GPNMB, GPR107, GRN, GXYLT1, H6PD, HEG1, HGSNAT, HLA-DRA, HLA-DRB1, HLA-E, HS2ST1, HSP90B1, HYOU1, ICAM1, ICAM2, ICAM3, ICOSLG, IFNAR1, IFNAR2, IFNGR1, IGF1R, IGF2R, IGSF1, IL10RB, IL13RA1, IL17RA, IL1RAP, IL31RA, IL3RA, IL4R, IL6R, IL6ST, INSR, ITGA4, ITGA5, ITGA6, ITGA7, ITGA9, ITGAL, ITGAM, ITGAV, ITGAX, ITGB1, ITGB2, ITGB5, ITGB7, ITPR1, JAG1, JAG2, JKAMP, KCNE3, L1CAM, LAIR1, LAMC1, LAMP1, LAMP2, LAMP5, LGALS3BP, LILRA2, LIPA, LMBRD1, LNPEP, LOC102724197, LRP1, LRP10, LRP8, LRRC3B, LRRC4B, LRRC8A, LTBR, LY75, LY9, M6PR, MAN2B1, MCEMP1, MEGF8, MEGF9, MILR1, MPZL1, MRC2, NAGLU, NAGPA, NCAM2, NCLN, NCR3LG1, NCSTN, NECTIN1, NLGN4Y, NOMO2, NOTCH1, NOTCH2, NPTN, NRP1, NRROS, NT5E, NUP210, OGFOD3, OS9, OSMR, OSTM1, P2RX4, P2RY11, P3H1, P4HA1, PACC1, PANX1, PCYOX1, PDIA3, PECAM1, PGAP6, PIEZO1, PIGS, PLAUR, PLD3, PLD4, PLOD1, PLOD3, PLXDC2, PLXNA1, PLXNB2, PLXNC1, PLXND1, PODXL2, POGLUT1, PPIB, PPT1, PRNP, PRTN3, PSAP, PTGFRN, PTK7, PTPRB, PTPRC, PTPRF, PTPRG, PTPRH, PTPRJ, PTPRK, PTPRS, PTTG1IP, PVR, RAET1G, RAET1L, RCN1, RECK, RET, RHBDF2, RNASET2, RNF149, ROBO1, RYK, SDK1, SEL1L, SEL1L3, SEMA4A, SEMA4B, SEMA4C, SEMA4D, SEMA7A, SERPINH1, SEZ6L2, SIGLEC1, SIGLEC14, SIGLEC5, SIGLEC7, SIL1, SIRPA, SIRPB1, SLC12A9, SLC15A4, SLC1A4, SLC1A5, SLC22A16, SLC29A2, SLC2A1, SLC2A13, SLC2A9, SLC39A10, SLC39A14, SLC39A6, SLC3A2, SLC43A3, SLC44A1, SLC4A7, SLC7A1, SLCO4C1, SLITRK4, SORL1, SPPL2A, SPPL2B, SSR2, ST14, ST3GAL1, STIM1, STT3B, SUN2, SUSD1, SYPL1, TFRC, TGFB1, TGOLN2, THBD, THSD7A, TIMP1, TLR2, TM2D3, TM9SF3, TMED4, TMED9, TMEM248, TMEM67, TMEM87B, TMEM9, TNFRSF10D, TNFRSF1A, TNFRSF9, TOR1AIP1, TPBG, TRHDE, TSPAN3, UGT8, VSIG10, VSIR

Column: mmc6.xlsx-Sheet1-Unnamed_1
Genes (343): ABCA1, ABCA7, ACE, ACP2, ACP3, ACVR1, ACVR2B, ADAM10, ADAM15, ADAM17, ADAM22, ADAM9, ADCY9, ADGRA2, ADGRA3, ADGRE5, ADGRL2, ADGRL3, ALCAM, ANO6, ANPEP, APLP2, APMAP, ATG9A, ATP1B1, ATP1B3, ATP6AP1, ATRN, AXL, AZU1, B4GALT3, BSG, BST1, BST2, BTN3A3, C1orf159, CADM1, CADM4, CCPG1, CD109, CD14, CD151, CD1D, CD244, CD276, CD300LF, CD302, CD33, CD36, CD38, CD4, CD44, CD46, CD47, CD53, CD55, CD58, CD63, CD68, CD70, CD82, CD83, CD93, CDC50A, CDH2, CEACAM1, CEMIP2, CERS6, CES1, CHST11, CLCN3, CLCN5, CLDND1, CLEC12A, CLN5, CLPTM1L, COLGALT1, CPD, CPM, CPVL, CREG1, CRELD1, CRELD2, CRTAP, CSF1, CSF2RA, CYBB, CYSLTR1, DCBLD1, DLL1, DPP7, DSC2, DSG2, ECE1, EDEM1, EDEM3, EFNA4, EFNB1, EMC1, EMILIN2, ENG, ENPP4, ENTPD1, ERLIN1, ERMAP, ERO1B, EVI2B, F2R, F3, FAM171A2, FAM171B, FAM174B, FAM234A, FAS, FAT1, FCAR, FCGR1A, FGFR1, FLII, FLT3, FOLR1, FUT4, GAA, GBA1, GGH, GGT1, GLG1, GNS, GOLIM4, GOLM1, GPC1, GPC3, GPNMB, GRN, GXYLT1, H6PD, HEG1, HGSNAT, HLA-DRA, HLA-DRB1, HLA-E, HS2ST1, HSP90B1, HYOU1, ICAM1, ICAM2, ICAM3, ICOSLG, IFNAR1, IFNGR1, IGF1R, IGF2R, IGSF1, IL10RB, IL13RA1, IL17RA, IL1RAP, IL31RA, IL3RA, IL6R, IL6ST, INSR, ITGA4, ITGA5, ITGA6, ITGA7, ITGA9, ITGAL, ITGAM, ITGAV, ITGAX, ITGB1, ITGB2, ITGB5, ITGB7, ITPR1, JAG1, JAG2, KCNE3, L1CAM, LAIR1, LAMC1, LAMP1, LAMP2, LAMP5, LILRA2, LIPA, LMBRD1, LNPEP, LOC102724197, LRP1, LRP10, LRRC3B, LRRC4B, LRRC8A, LTBR, LY75, LY9, M6PR, MAN2B1, MCEMP1, MEGF8, MILR1, MPZL1, MRC2, NAGLU, NAGPA, NCAM2, NCLN, NCR3LG1, NCSTN, NECTIN1, NLGN4Y, NOMO2, NOTCH1, NOTCH2, NPTN, NRP1, NRROS, NT5E, NUP210, OGFOD3, OS9, OSMR, OSTM1, P2RX4, P2RY11, P3H1, P4HA1, PACC1, PANX1, PCYOX1, PDIA3, PECAM1, PGAP6, PIEZO1, PIGS, PLAUR, PLD3, PLD4, PLOD1, PLOD3, PLXDC2, PLXNA1, PLXNB2, PLXNC1, PLXND1, PODXL2, POGLUT1, PPIB, PPT1, PRNP, PRTN3, PSAP, PTGFRN, PTK7, PTPRB, PTPRC, PTPRF, PTPRG, PTPRH, PTPRJ, PTPRK, PTPRS, PTTG1IP, PVR, RAET1G, RAET1L, RCN1, RECK, RET, RHBDF2, RNASET2, RNF149, ROBO1, RYK, SDK1, SEL1L, SEL1L3, SEMA4A, SEMA4B, SEMA4C, SEMA4D, SEMA7A, SERPINH1, SEZ6L2, SIGLEC1, SIGLEC14, SIGLEC5, SIGLEC7, SIL1, SIRPA, SIRPB1, SLC12A9, SLC15A4, SLC1A4, SLC1A5, SLC22A16, SLC29A2, SLC2A1, SLC2A13, SLC2A9, SLC39A10, SLC39A14, SLC39A6, SLC3A2, SLC43A3, SLC44A1, SLC4A7, SLC7A1, SLCO4C1, SLITRK4, SORL1, SPPL2B, SSR2, ST3GAL1, STIM1, STT3A, STT3B, SUSD1, SYPL1, TFRC, TGFB1, TGOLN2, THBD, THSD7A, TLR2, TM2D3, TM9SF3, TMED4, TMED9, TMEM67, TMEM87B, TMEM9, TNFRSF10D, TNFRSF1A, TNFRSF9, TOR1AIP1, TPBG, TRHDE, TSPAN3, UGT8, VSIR
